Paper: PMC8075229 (part 2 of 2)
Gene lists read by software from the paper's tables and supplementary files (Rummagene). Names were converted to human gene symbols, whatever the organism studied; row order is not kept.

Column: pone.0249374.s024.txt--protein1
Caption: (TXT)  Click here for additional data file
Genes (894): A1BG, AAK1, ABI1, ABI2, ACKR1, ACKR3, ACTA1, ACTB, ACTN4, ACTR10, ACTR1A, ACTR1B, ACTR2, ACTR3, ADAM10, ADCY1, ADCY2, ADCY3, ADCY4, ADCY5, ADCY6, ADCY7, ADCY8, ADCY9, ADGRG3, ADORA1, ADORA3, ADRA2A, ADRA2C, ADRB2, AGFG1, AGPAT2, AGT, AGTR1, AGTR2, AIF1, AKT3, ALCAM, ALK, AMPH, ANO8, ANXA1, AP1B1, AP1G1, AP1M1, AP1M2, AP1S1, AP1S3, AP2A1, AP2A2, AP2M1, AP2S1, APLN, APOA1, APOB, APOC3, APOE, APP, ARHGAP9, ARPC1A, ARPC1B, ARPC2, ARPC3, ARPC4, ARPC5, ARRB1, ARRB2, ATP6AP2, ATP6V0C, ATP6V1D, ATP8B4, AURKB, AVP, AVPR2, BAIAP2, BCL2, BCR, BDKRB1, BDKRB2, BIN1, BLK, BLNK, BLVRB, BMP4, BPIFB2, BST1, C3, C3AR1, C5, C5AR1, CANX, CAPN2, CAPZA1, CAPZA2, CAPZA3, CAPZB, CASR, CBL, CBLB, CCL1, CCL11, CCL13, CCL19, CCL20, CCL21, CCL25, CCL27, CCL28, CCL5, CCR1, CCR10, CCR2, CCR3, CCR4, CCR5, CCR7, CCR8, CCR9, CD1A, CD1B, CD1C, CD1D, CD2, CD209, CD22, CD244, CD247, CD274, CD28, CD300A, CD33, CD3D, CD3E, CD3G, CD4, CD40, CD40LG, CD44, CD47, CD5, CD53, CD69, CD7, CD70, CD74, CD79A, CD79B, CD80, CD86, CD8A, CD8B, CD93, CDA, CDC42, CDC50A, CEACAM1, CEACAM3, CEACAM8, CENPE, CETP, CFTR, CHRM2, CHRM4, CHRNB4, CKAP4, CLEC10A, CLEC12A, CLEC4D, CLTA, CLTB, CMTM6, CNR1, CNR2, COPB1, CORT, CRIPTO, CRK, CRKL, CSF2, CSF2RB, CSK, CTLA4, CTSA, CTSB, CTSC, CTSD, CTSE, CTSF, CTSH, CTSK, CTSL, CTSS, CTTN, CX3CL1, CX3CR1, CXCL1, CXCL10, CXCL11, CXCL12, CXCL13, CXCL16, CXCL2, CXCL3, CXCL5, CXCL6, CXCL8, CXCL9, CXCR1, CXCR2, CXCR3, CXCR4, CXCR5, CXCR6, CYBA, CYBB, CYSTM1, DAB2, DAB2IP, DAPP1, DBNL, DCTN1, DCTN3, DCTN5, DCTN6, DECR1, DEGS1, DNAJC5, DNAJC6, DNM1, DNM2, DNM3, DOCK1, DOK1, DOK2, DRD2, DRD3, DRD4, DUSP3, DVL2, DYNC1H1, DYNC1I1, DYNC1I2, DYNC1LI1, DYNC1LI2, DYNLL1, EFNA5, EFNB1, EGF, EGFR, ELMO1, ELMO2, ENPP1, ENPP3, EPHA1, EPHA3, EPHA4, EPN1, EPN2, EPOR, EPS15, EPS15L1, ETS1, ETV7, EVA1A, EVI2A, F13A1, FCAR, FCER1G, FCGR1A, FCGR2A, FCGR2B, FCGR3A, FCHO2, FERMT3, FES, FGF2, FGF23, FGR, FLAD1, FNBP1, FNBP1L, FPR1, FPR2, FPR3, FRMPD3, FSTL3, FUCA2, FYB1, FYN, GAA, GAB2, GABBR1, GABBR2, GAK, GAL, GALR1, GALR2, GALR3, GAPVD1, GBP1, GBP2, GBP3, GBP4, GBP5, GBP6, GBP7, GNAI1, GNAI2, GNAI3, GNAO1, GNAT3, GNB2, GNB3, GNB4, GNB5, GNG10, GNG11, GNG12, GNG13, GNG2, GNG3, GNG4, GNG5, GNG7, GNG8, GNGT1, GNGT2, GPC1, GPER1, GPR17, GPR18, GPR183, GPR31, GPR37, GPR37L1, GPR55, GPSM1, GPSM2, GPSM3, GRAP2, GRB2, GRM2, GRM3, GRM4, GRM6, GRM7, GRM8, GZMK, GZMM, HAVCR2, HCAR1, HCAR2, HCAR3, HCST, HEBP1, HGF, HGS, HIP1, HIP1R, HLA-A, HLA-B, HLA-C, HLA-DMA, HLA-DMB, HLA-DOA, HLA-DOB, HLA-DPA1, HLA-DPB1, HLA-DQA1, HLA-DQA2, HLA-DQB1, HLA-DQB2, HLA-DRA, HLA-DRB1, HLA-DRB5, HLA-E, HLA-F, HLA-G, HPGDS, HRG, HRH3, HRH4, HTR1A, HTR1B, HTR1D, HTR1E, HTR1F, HTR5A, HVCN1, IBTK, ICAM1, IFI30, IFNAR1, IGF2R, IGFBP5, IGLL5, IGSF6, IKZF3, IL10, IL10RA, IL12A, IL12B, IL12RB2, IL15, IL15RA, IL2, IL20, IL20RA, IL20RB, IL21, IL21R, IL2RA, IL2RB, IL2RG, IL3, IL37, IL3RA, IL4, IL4R, IL5, IL6, IL6R, IL7, IL7R, IL9, IL9R, INPPL1, INSL5, IRF1, IRF2, IRF4, IRF5, IRF6, IRF7, IRF8, IRF9, IRS1, IRS2, ISLR, ITGA2B, ITGAL, ITGAV, ITGB5, ITK, ITPR1, ITPR2, ITPR3, ITSN1, ITSN2, JAK1, JAK2, JAK3, JCHAIN, JUN, KCNAB2, KIAA0319, KIF11, KIF15, KIF18A, KIF20A, KIF22, KIF23, KIF26A, KIF2A, KIF2B, KIF2C, KIF3A, KIF3B, KIF3C, KIF4A, KIF4B, KIF5B, KIFAP3, KIT, KLC2, KLC3, KLC4, KLRB1, KLRK1, KNG1, KRAS, LAG3, LAMB1, LAMTOR1, LAMTOR2, LAT, LCK, LCP2, LDLRAP1, LGALS1, LGMN, LILRB4, LPAR1, LPAR2, LPAR3, LPAR5, LPCAT2, LRP1, LRP2, LRPPRC, LSP1, LYN, M6PR, MADCAM1, MAP2K1, MAP2K2, MAP2K3, MAP3K1, MAP3K11, MAP3K5, MAP3K7, MAPK1, MAPK11, MAPK14, MAPK3, MAPK8, MAPK8IP3, MAPKAPK2, MCEMP1, MCHR1, MCHR2, MID1, MLEC, MMP25, MMP9, MS4A3, MS4A4E, MT2A, MTG1, MTNR1A, MTNR1B, MTOR, MYH2, MYH9, MYO1C, MYO5A, NCF1, NCF2, NCK2, NCKAP1, NCKAP1L, NCKIPSD, NCR1, NCR3, NECAP1, NECAP2, NECTIN2, NECTIN3, NFKB1, NFKBIA, NGEF, NGFR, NMI, NMS, NMU, NMUR1, NMUR2, NOX4, NOXA1, NPB, NPBWR1, NPBWR2, NPW, NPY, NPY1R, NPY2R, NPY4R, NPY5R, NR1D1, NRAS, OAS1, OAS2, OAS3, OASL, OCRL, OLR1, OPRD1, OPRK1, OPRL1, OPRM1, ORM1, OSBPL1A, OXER1, OXGR1, P2RX1, P2RY12, P2RY13, P2RY14, P2RY4, PACSIN2, PAG1, PAK1, PAK2, PCP2, PCYOX1L, PDCD1, PDCD1LG2, PDGFB, PDGFRB, PDYN, PENK, PF4, PGRMC1, PICALM, PIK3AP1, PIK3C2A, PIK3CA, PIK3CB, PIK3CD, PIK3R1, PIK3R2, PIK3R3, PLA2G3, PLA2G7, PLAU, PLAUR, PLCG1, PLD1, PMCH, PML, PNOC, POMC, PON1, PPBP, PPP2CB, PPP2R1A, PPP2R1B, PPP2R5A, PPP2R5B, PPP2R5E, PPY, PRKAR2A, PRKAR2B, PRKCB, PRKCE, PRKCQ, PRKCZ, PROC, PSAP, PTAFR, PTEN, PTGDR2, PTGDS, PTGER3, PTGES, PTGES2, PTGIS, PTGS1, PTGS2, PTK2, PTK2B, PTPN11, PTPN2, PTPN22, PTPN6, PTPN7, PTPRB, PTPRC, PTPRJ, PVR, PXN, PYY, RAB14, RAB35, RAB5A, RAB5B, RAB7A, RAC1, RAC2, RAC3, RACGAP1, RAP1A, RAP2B, RAP2C, RASA1, RASA2, RASA3, RASA4, RASAL3, RBP1, RCN1, REPS1, REPS2, RGS1, RHOB, RHOBTB1, RHOC, RHOD, RHOF, RHOG, RHOH, RHOJ, RHOQ, RHOT1, RHOT2, RHOU, RHOV, RILP, RLN3, RPS27A, RPS6KB1, RRAS, RXFP3, RXFP4, S1PR1, S1PR2, S1PR3, S1PR4, S1PR5, SAA1, SAR1B, SCARB2, SCG3, SDC1, SDC4, SEC13, SEC23A, SEC24A, SEC24C, SEC24D, SEC31A, SELL, SELPLG, SEMA6D, SEPTIN1, SEPTIN11, SERPIND1, SERPINE1, SERPING1, SGIP1, SGMS1, SH2D1B, SH3BP2, SH3BP5, SH3GL1, SH3GL2, SH3GL3, SH3KBP1, SHC1, SIGLEC14, SLA, SLA2, SLAMF1, SLAMF6, SLC11A1, SLC15A4, SLC18A3, SLC27A2, SLC2A3, SLC2A5, SLC2A8, SLC44A2, SLCO4C1, SLMAP, SMPD1, SNAP23, SNAP25, SNAP91, SNX18, SNX9, SOCS1, SOCS3, SOCS5, SOS1, SOS2, SP100, SPARC, SPI1, SPP2, SPRED1, SRC, SRGN, SST, SSTR1, SSTR2, SSTR4, SSTR5, STAM, STAM2, STAT1, STAT2, STAT3, STAT4, STAT5A, STAT5B, STAT6, STBD1, STK10, STOM, STON1, SUCNR1, SVIP, SYK, SYNJ1, SYNJ2, SYT1, SYT11, SYT2, SYT8, SYT9, TACR1, TAS1R1, TAS1R2, TAS1R3, TAS2R1, TAS2R10, TAS2R13, TAS2R14, TAS2R16, TAS2R19, TAS2R20, TAS2R3, TAS2R30, TAS2R31, TAS2R38, TAS2R39, TAS2R4, TAS2R40, TAS2R41, TAS2R42, TAS2R43, TAS2R46, TAS2R5, TAS2R50, TAS2R60, TAS2R7, TAS2R8, TAS2R9, TBX21, TF, TFRC, TGFB1, TGFB3, TGOLN2, THBS1, TIMP1, TMEM132A, TMEM63A, TNF, TNFRSF1B, TNFSF11, TRAT1, TREM1, TREM2, TRIM10, TRIM14, TRIM17, TRIM2, TRIM21, TRIM22, TRIM25, TRIM29, TRIM31, TRIM35, TRIM38, TRIM45, TRIM46, TRIM48, TRIM5, TRIM6, TRIM62, TRIM68, TRIM8, TRIP10, TYROBP, UBA52, UBB, UBQLN2, UBR4, UGCG, VAMP2, VAMP3, VAMP4, VAMP7, VAMP8, VASP, VAV2, VAV3, VCAM1, VCL, VGF, VWF, WAS, WASF1, WASF3, WASL, WFS1, WHAMM, WIPF2, WIPF3, WNT1, WNT5A, WNT7A, ZAP70

Column: pone.0249374.s024.txt--protein2
Caption: (TXT)  Click here for additional data file
Genes (858): A2M, AAK1, ABCA1, ABI1, ABL1, ACKR1, ACKR3, ACP5, ACTG1, ACTN1, ACTN2, ACTR1A, ACTR2, ADAM10, ADAM8, ADCY1, ADCY2, ADCY3, ADCY4, ADCY5, ADCY6, ADCY7, ADCY8, ADCY9, ADORA1, ADORA3, ADRA2A, ADRA2B, ADRA2C, ADRB2, AFDN, AFP, AGFG1, AGRN, AGT, AGTR1, AGTR2, AHSG, AKR1C3, AKT1, AKT2, ALB, ALDH3B1, ALDOA, AMBN, AMBP, AMELX, AMPH, AMTN, ANO6, ANXA1, AP1B1, AP1G1, AP1M1, AP1S2, AP1S3, AP2A1, AP2A2, AP2B1, APLN, APLNR, APLP2, APOA2, APOA4, APOA5, APOBEC3G, APOC1, APOC2, APOE, APOL1, APOOL, APP, ARF1, ARHGAP35, ARHGAP9, ARHGEF7, ARPC1B, ARPC4, ARRB1, ARRB2, ATP11A, ATP8A1, AVP, AVPR2, B2M, BCAR1, BCL6, BCR, BDKRB1, BDKRB2, BIN1, BLK, BLNK, BMP15, BMX, BRK1, BTK, C1QA, C3, C3AR1, C4A, C5, C5AR1, CALR, CALU, CAPZA2, CAPZB, CASR, CBL, CBLB, CCL1, CCL13, CCL16, CCL19, CCL20, CCL21, CCL25, CCL27, CCL28, CCL4, CCL4L1, CCL5, CCN1, CCR1, CCR10, CCR2, CCR3, CCR4, CCR5, CCR7, CCR8, CCR9, CD177, CD19, CD1B, CD1C, CD1D, CD2, CD247, CD27, CD274, CD28, CD300E, CD300LB, CD34, CD36, CD3D, CD3E, CD3G, CD44, CD48, CD5, CD58, CD59, CD6, CD72, CD79A, CD79B, CD86, CD8A, CD8B, CDC42, CDH2, CFB, CFD, CHGB, CHRDL1, CHRM2, CHRM4, CIITA, CISH, CKAP4, CLEC2A, CLEC2D, CLEC4C, CLEC5A, CLTB, CLTC, CLTCL1, CLU, CNR1, CNR2, CORT, CP, CSF1, CSF1R, CSF2RA, CST3, CTSA, CTSB, CTSE, CTSL, CTSO, CTSS, CTSV, CTTN, CX3CR1, CXCL1, CXCL10, CXCL11, CXCL12, CXCL13, CXCL16, CXCL2, CXCL3, CXCL5, CXCL6, CXCL8, CXCL9, CXCR1, CXCR2, CXCR3, CXCR4, CXCR5, CXCR6, CYBB, CYFIP1, CYFIP2, CYRIB, DAB2, DAPP1, DBNL, DCTN1, DCTN2, DCTN4, DEF6, DEK, DGAT1, DMP1, DNAJC3, DNAJC6, DNM1, DNM2, DNM3, DOK1, DRD2, DRD3, DRD4, DYNC1H1, DYNC1I2, DYNLL1, DYNLL2, EFNA1, ENAM, EPHA2, EPHA5, EPHA6, EPHA7, EPHB1, EPHB2, EPN1, EPN2, EPS15, EPS15L1, ESAM, ETV6, EVI2B, F5, F8, FAM20A, FAM20C, FBLIM1, FBN1, FCAMR, FCER1G, FCGR1A, FCGR2B, FCGR3A, FCGR3B, FCHO1, FCHO2, FERMT3, FGA, FGB, FGG, FGR, FN1, FNBP1, FPR1, FPR2, FPR3, FSTL1, FYB1, FYN, FZD4, GAB2, GABBR1, GABBR2, GAK, GAL, GALR1, GALR2, GALR3, GAPVD1, GAS6, GBP1, GBP2, GBP3, GBP4, GBP5, GBP6, GFAP, GIT2, GNAI1, GNAI2, GNAI3, GNAT3, GNAZ, GNB1, GNB2, GNB3, GNB4, GNB5, GNG10, GNG11, GNG12, GNG13, GNG2, GNG3, GNG4, GNG5, GNG7, GNG8, GNGT1, GNGT2, GOLM1, GPC1, GPC2, GPC3, GPC4, GPC5, GPC6, GPER1, GPIHBP1, GPR17, GPR18, GPR183, GPR31, GPR37, GPR37L1, GPR55, GPR84, GPSM1, GPSM2, GPSM3, GRAP2, GRB2, GRB7, GRM2, GRM3, GRM4, GRM6, GRM7, GRM8, GTPBP2, GZMA, GZMM, HAVCR2, HCAR1, HCAR2, HCAR3, HCK, HEBP1, HGS, HGSNAT, HIP1, HLA-A, HLA-B, HLA-C, HLA-DMA, HLA-DMB, HLA-DOB, HLA-DPA1, HLA-DPB1, HLA-DQA1, HLA-DQA2, HLA-DQB1, HLA-DQB2, HLA-DRA, HLA-DRB1, HLA-DRB5, HLA-E, HLA-G, HMOX2, HP, HRAS, HRC, HRH3, HRH4, HSP90B1, HSPA8, HSPG2, HTR1A, HTR1B, HTR1D, HTR1E, HTR1F, HTR5A, IBTK, IFI30, IGF1, IGF2, IGF2R, IGFBP1, IGFBP3, IGFBP4, IGFBP7, IGLL5, IKZF3, IL10, IL10RB, IL12RB1, IL22, IL22RA1, IL2RA, IL2RG, IL5RA, IL6, IL7R, INPP5D, INSL5, IRF2, IRF3, IRF4, IRF5, IRF6, IRF7, IRF9, IRS2, ITGAM, ITGAX, ITGB2, ITGB3, ITIH2, ITK, ITPR1, ITPR2, ITPR3, ITSN1, ITSN2, JAK1, JAK2, JAK3, JCHAIN, JUN, KIAA0319, KIF20A, KIF26A, KIF2A, KIF2C, KIF3A, KIF3B, KIF4A, KIF4B, KIF5A, KIFAP3, KLC1, KLC2, KLC3, KLRC2, KLRD1, KNG1, KSR1, KTN1, LAIR1, LAMB2, LAMC1, LAMTOR3, LAPTM5, LAT, LCAT, LCK, LDLR, LDLRAP1, LEFTY2, LGALS9, LGMN, LILRB2, LILRB4, LIPC, LPA, LPAR1, LPAR2, LPAR3, LPAR5, LPCAT1, LPL, LRP10, LRP12, LRP2, LRP8, LSP1, LTBP1, LYN, MAGED2, MAP2K6, MAP3K5, MAP4K1, MAPK8, MAPK9, MAPT, MATN3, MBTPS1, MCHR1, MCHR2, MELTF, MEN1, MEPE, METTL9, MFGE8, MGAM, MGAT4A, MIA3, MMRN1, MOSPD2, MS4A6A, MSLN, MSR1, MTNR1A, MTNR1B, MTOR, MUC1, MUC12, MUC13, MUC15, MUC16, MUC17, MUC20, MUC21, MUC3A, MUC4, MUC5AC, MUC5B, MUC6, MUC7, MUCL1, MXRA8, MYO5A, MYO9B, NBEAL2, NCAM1, NCF4, NCK1, NCR2, NECAP1, NECAP2, NF1, NGF, NHLRC2, NMS, NMU, NMUR1, NMUR2, NOTUM, NOXO1, NPB, NPBWR1, NPBWR2, NPW, NPY, NPY1R, NPY2R, NPY4R, NPY5R, NRAS, NTRK1, NUCB1, OAS1, OAS2, OCRL, OLA1, OPRD1, OPRK1, OPRL1, OPRM1, ORM2, ORMDL3, OXER1, OXGR1, P2RY12, P2RY13, P2RY14, P2RY4, P4HB, PACSIN1, PACSIN3, PAFAH1B1, PAK3, PCP2, PCSK9, PDCD1, PDCD1LG2, PDGFB, PDIA6, PDPK1, PDYN, PECAM1, PENK, PF4, PICALM, PIGR, PIK3AP1, PIK3CA, PIK3CB, PIK3CD, PIK3R1, PLA2G1B, PLA2G2D, PLA2G7, PLCG1, PLCG2, PLG, PLTP, PLXNA1, PMCH, PNOC, PNPLA2, POMC, PPBP, PPP2CA, PPP2R5C, PPP2R5D, PPY, PRKACB, PRKACG, PRKAR1A, PRKAR1B, PRKCD, PRKCSH, PRKCZ, PROS1, PRSS23, PSAP, PTAFR, PTEN, PTGDR2, PTGDS, PTGER3, PTGES3, PTK2, PTK2B, PTPN11, PTPN13, PTPN21, PTPN22, PTPN6, PTPN7, PTPRC, PTPRJ, PYY, QSOX1, RAB37, RAB44, RAB5B, RAB5C, RAC1, RACGAP1, RAPGEF1, RASA1, RASAL1, RASAL2, RASAL3, RELA, REPS1, REPS2, RGS1, RHOA, RHOBTB2, RLN3, RPS6KB1, RXFP3, RXFP4, S1PR1, S1PR2, S1PR3, S1PR4, S1PR5, SAA1, SAR1B, SCAMP1, SCCPDH, SCG2, SDC1, SDC2, SDC3, SDC4, SEC13, SEC24A, SEC24B, SEC24C, SEC31A, SELE, SELL, SELP, SEMA6D, SEPTIN1, SEPTIN10, SEPTIN3, SEPTIN6, SEPTIN8, SEPTIN9, SERPINA1, SERPINA10, SERPINB6, SERPINC1, SERPINF2, SFRP4, SGIP1, SGMS1, SH2B2, SH2B3, SH2D1A, SH3BP2, SH3BP5, SH3GL2, SH3GL3, SH3KBP1, SHC1, SHISA5, SIGLEC14, SIGLEC15, SIRPA, SIRPB1, SIRPG, SLA, SLA2, SLAMF6, SLC18A3, SLC2A8, SMAD3, SMPD1, SNAP91, SNCA, SNX18, SNX9, SOCS2, SORL1, SOS1, SP100, SPARCL1, SPP1, SPRED2, SPRED3, SPTBN2, SRC, SST, SSTR1, SSTR2, SSTR3, SSTR4, SSTR5, STAM, STAT1, STAT3, STAT5A, STAT5B, STC2, STON1, STON2, SUCNR1, SYK, SYNGAP1, SYNJ1, SYNJ2, SYT11, SYT2, SYT8, SYT9, TACR1, TARM1, TAS1R1, TAS1R2, TAS1R3, TAS2R1, TAS2R10, TAS2R13, TAS2R14, TAS2R16, TAS2R19, TAS2R20, TAS2R3, TAS2R30, TAS2R31, TAS2R38, TAS2R39, TAS2R4, TAS2R40, TAS2R41, TAS2R42, TAS2R43, TAS2R46, TAS2R5, TAS2R50, TAS2R60, TAS2R7, TAS2R8, TAS2R9, TBC1D10C, TBXAS1, TEX264, TF, TFAP2A, TFRC, TGFB2, TGOLN2, TIGIT, TMBIM1, TMC6, TMSB4X, TNC, TOM1, TOR4A, TRAT1, TREM2, TRIM10, TRIM14, TRIM17, TRIM2, TRIM22, TRIM26, TRIM29, TRIM3, TRIM31, TRIM38, TRIM48, TRIM5, TRIM6, TRIP10, TRPM2, TRPV6, TSPAN14, TYK2, TYROBP, UBA52, UBB, UBC, UBE2D2, UBQLN2, UGCG, UTP3, VAMP2, VAV1, VAV2, VAV3, VCAN, VEGFA, VEGFB, VEGFC, VEGFD, VLDLR, VTI1B, VWA1, WAS, WASF1, WASF2, WIPF1, YES1, ZAP70
